Paper: PMC9020970
Source: Rummagene, which extracts columns of genes from supplementary tables. Genes are given as human symbols even where the study used another organism, and not in the table's order.

Column: 2676114.f1.docx-0-Supplementary_Table1_Co-expression_genes_of_SOX_family_genes_Spearman_s_Correlation_0_4
Caption: Supplementary Table 1: The top 20 co-expression molecules with high correlation (Spearman's correlation >0.4) to each SOX gene through the cBioPortal database  Click here for additional data file
Genes (8): SOX2 SOX18 SOX12 SOX10 SOX8 SOX17 SOX4 SOX11

Column: 2676114.f1.docx-0-Supplementary_Table1_Co-expression_genes_of_SOX_family_genes_Spearman_s_Correlation_0_4_1
Caption: Supplementary Table 1: The top 20 co-expression molecules with high correlation (Spearman's correlation >0.4) to each SOX gene through the cBioPortal database  Click here for additional data file
Genes (104): SLC27A5 DLK2 PDZD4 ARHGEF15 EMILIN1 PTGIR ESR1 ADCY4 RNF24 POSTN COPS7B GLYATL1 LOXL1 AASS HAGH PLAC9 FOXL1 RAMP2 GYS2 GJA4 PCK2 VEGFC MTMR2 HSPA12B TNFRSF21 TEAD2 TIMCC THBS2 FHDC1 EXOC3L1 HDAC7 INKA1 ID3 CCM2L IGFBP7 PEBP1 BMP8A LMO2 DBN1 TMEM132E ESAM AEBP1 PLXDC1 GGT5 GIPC3 TIE1 APCDD1L FAM110D UNC5B FAM167B ISLR SLC27A2 JAM2 CTSO FNDC1 USHBP1 MGP MMP2 CHST1 DCXR DACT3 BGN PKM CFHR4 SSC5D KLF9 C8A ADAM12 MYCT1 RGS11 PODN GNG11 SLC75A1 N4BP3 CYYR1 DNMT3A NOVA2 PLP1 CD34 COL9A2 TMEM51 TNFAIP6 CLDN5 PRELP SOX17 TMEM132A KCNF1 FOXF2 TRIM28 SLC46A3 PAFAH1B3 WNK2 HTRA3 CD24 LZTS2 LRRC32 TBXA2R MARCKSL1 MTA3 ACSM2B CLEC14A ECSCR C1S SLC29A4
